Paper: PMC10335695
Source: Rummagene, which extracts columns of genes from supplementary tables. Genes are given as human symbols even where the study used another organism, and not in the table's order.

Column: pbio.3002175.s009.xlsx-Fig_4J-Unnamed_1
Caption: independent experiments (**P < 0.01, Student t test). Underyling data can be found in **S1 Data**  Raw data used to compile the graphs in this study.(XLSX)  Click here for additional data file
Genes (78): AIFM1, AKT1, AKT2, AKT3, APAF1, ATM, BAD, BAX, BCL2, BCL2L1, BID, BIRC2, BIRC3, CAPN1, CAPN2, CASP10, CASP3, CASP6, CASP7, CASP8, CASP9, CFLAR, CHP1, CHUK, CYCS, DFFA, DFFB, ENDOD1, ENDOG, EXOG, FADD, FAS, FASLG, IKBKB, IKBKG, IL1RAP, IL3RA, IRAK1, IRAK2, IRAK3, IRAK4, MAP3K14, MYD88, NFKB1, NFKBIA, NGF, NTRK1, PIK3CA, PIK3CB, PIK3CD, PIK3CG, PIK3R1, PIK3R2, PIK3R3, PIK3R5, PPP3CA, PPP3CB, PPP3CC, PPP3R1, PRKACA, PRKACB, PRKAR1A, PRKAR1B, PRKAR2A, PRKAR2B, PRKX, RELA, RIPK1, TNF, TNFRSF10A, TNFRSF10B, TNFRSF10D, TNFRSF1A, TNFSF10, TP53, TRADD, TRAF2, XIAP
